Paper: PMC10743051
Source: Rummagene, which extracts columns of genes from supplementary tables. Genes are given as human symbols even where the study used another organism, and not in the table's order.

Column: ijms-24-17161.nxml--Antigen
Caption: sections were incubated overnight in a humid chamber at 4 °C with primary antibodies (**Table 3**)  Primary antibodies used in the studyASIC1ASIC2ASIC3ASIC4NSE (clone BBS/NC/VI-H14)NFP (clone 2F11)Synaptophysin (clone 27G12)S100P
Genes (5): ASIC1, ASIC2, ASIC3, ASIC4, S100P
